Paper: PMC8322411
Gene lists read by software from the paper's tables and supplementary files (Rummagene). Names were converted to human gene symbols, whatever the organism studied; row order is not kept.

Column: 41598_2021_94927_MOESM1_ESM.xlsx-Table_S2-Unnamed_10
Caption: from Ensembl, representing an average of 43.7 million mapped reads per sample (Supplementary Table **S1**)  Supplementary Information
Genes (16): EGR4, JUN, FOSB, EGR1, APMAP, BTG2, NTS, NR4A3, SIK1, KLF2, NPAS4, PLCD1, FOS, SS18L2, UCN3, RRAD

Column: 41598_2021_94927_MOESM1_ESM.xlsx-Table_S3-Unnamed_9
Caption: from Ensembl, representing an average of 43.7 million mapped reads per sample (Supplementary Table **S1**)  Supplementary Information
Genes (11): BTG2, EGR1, NR4A3, FOS, FOSB, UCN3, RRAD, ST8SIA2, NPAS4, TOB1, EGR4
